Paper: PMC12481963
Source: Rummagene, which extracts columns of genes from supplementary tables. Genes are given as human symbols even where the study used another organism, and not in the table's order.

Column: v1.xml-Table_1-Marker
Genes (17): FAS CD7 GPR83 CXCR4 CD28 ICAM1 SELL CCR6 PECAM1 CD274 TNFRSF9 ITGAL ENTPD1 CCR7 TNFRSF18 CCR3 CXCR3
